Paper: PMC13808960
Source: Rummagene, which extracts columns of genes from supplementary tables. Genes are given as human symbols even where the study used another organism, and not in the table's order.

Column: DataSheet1.csv--Target
Genes (6): MAPK3, PIK3R1, PRKACA, MAPK1, TP53, SRC
